Source: Rummagene, which extracts columns of genes from supplementary tables. Genes are given as human symbols even where the study used another organism, and not in the table's order.

Genes (5): BAX, BBC3, BCL2, CASP8, TP53
Column: antioxidants-09-01286.nxml--Primer
Caption: the relative folds of changes between all the samples. Primer used were listed in **Table 1**  Primers used for real-time RT-PCRβ-ActinP53Bcl-2PUMABAXCasp-3Casp-8Casp-9

Paper: PMC7766671
